Paper: PMC9223067
Gene lists read by software from the paper's tables and supplementary files (Rummagene). Names were converted to human gene symbols, whatever the organism studied; row order is not kept.

Column: gels-08-00342.nxml--Batch_Code
Caption: more prominent with Carbopol and increased in a concentration-dependent manner, as compared to Poloxamer (**Table 3**)  Responses of 32 full factorial design batchesGelation Temperature (°C)D1D2D3D4D5D6D7D8D9
Genes (7): ATP5PF, F2, F3, F5, F7, F8, F9

Column: gels-08-00342.nxml--Batch
Genes (6): ACKR2, CENPX, DIO2, DIO3, MAB21L3, UBA7
